Gene lists read by software from the paper's tables and supplementary files (Rummagene). Names were converted to human gene symbols, whatever the organism studied; row order is not kept.

Genes (6): ARX, TACSTD2, DLX5, MAF, CHODL, VIP
Column: mmc2.xlsx-Table1a_ANOVA_d0-d50-Unnamed_0; mmc2.xlsx-Table_1b_ANOVA_d50-d100-Unnamed_0

Genes (21): CALB2, MYH8, CALB1, SLC32A1, MAFB, ASCL1, CDK6, DLX2, MEF2C, SST, NKX2-1, GAD2, CBLN4, CCK, SYN1, FOXG1, TH, GFAP, NPY, MAP2, LHX6
Column: mmc2.xlsx-Table_1c_Kruskal_d0-d50-Unnamed_0; mmc2.xlsx-Table_1d_Kruskal-d50-d100-Unnamed_0

Paper: PMC12447333
